Paper: PMC3250479
Source: Rummagene, which extracts columns of genes from supplementary tables. Genes are given as human symbols even where the study used another organism, and not in the table's order.

Column: NIHMS333655-supplement-19.xls-Table_S1-Baits-Unnamed_0
Genes (18): SEL1L, MMGT1, SELENOS, UBAC2, EMC7, FAF2, EMC1, FOXRED2, EMC2, EMC3, EMC8, EDEM1, ERLIN2, AUP1, UBXN4, ERLEC1, FAM8A1, OS9

Column: NIHMS333655-supplement-19.xls-Table_S1-Baits-Unnamed_2; NIHMS333655-supplement-19.xls-Table_S2-DIG_HCIP-MASCOT-Unnamed_0; NIHMS333655-supplement-19.xls-Table_S3-TX100_HCIP-MASCOT-Unnamed_0
Genes (25): OS9, FAM8A1, NGLY1, ERLEC1, EMC1, EMC3, ERLIN2, DERL1, UBAC2, MMGT1, SELENOS, FAF2, ESYT1, EMC8, EDEM1, SEL1L, SYVN1, AMFR, UBXN4, EMC2, TXNDC16, AUP1, FOXRED2, DERL2, EMC7

Column: NIHMS333655-supplement-19.xls-Table_S2-DIG_HCIP-MASCOT-Unnamed_9
Genes (143): PGRMC2, ARF5, FOXRED2, MARCKS, HMGCR, BRI3BP, DERL2, KLHDC2, ESYT1, CANX, TMEM259, VAPA, PPIB, TOMM22, LRRC59, PSMD1, FAF2, PSMA6, TXNDC16, HMOX1, GANAB, TMEM201, UBE2G2, RTN4, EMC6, PSMB6, ANK2, EMC2, UBE2J1, DERL1, PSMA7, OSBPL8, PSMA5, EMC1, HNRNPA2B1, HSP90B1, CLPTM1, RAD23B, EPHX1, RPL10, OAT, MYH9, ERLIN2, PSMA1, EMC9, UBXN4, RPN2, RAB7A, TUBA8, GMPS, CLPTM1L, RPL35, FAM8A1, YIF1B, VAPB, FDFT1, PFKL, SYVN1, PFKP, EMC8, HM13, GALK1, SYNJ2BP, DIP2B, HNRNPA1, DPY30, PSMA2, ACTG2, PSMA3, PSMD7, PSMD3, LARS1, ABCD3, ARL6IP5, SEL1L, PSMB3, USH2A, UBAC2, MMGT1, TUBA1A, ERLEC1, PSMB1, ERLIN1, PEX19, PSMB2, EDEM1, MCM2, LIN7C, EMC7, TMED9, FLNA, EMC3, PSMB7, UBXN8, TBC1D15, SELENOS, PSMA4, TOMM40, AMFR, LONP2, EMD, GCN1, VDAC1, NIPSNAP1, HNRNPU, PSMD14, ESYT2, TMEM43, OS9, UBQLN2, SEC22B, PSMD6, CPVL, VCP, SLC27A3, SAE1, ENO1, NPEPPS, TMUB1, PSMB5, PSMB4, CAPRIN2, CAND1, ATP5PB, CSE1L, ARL6IP1, MYH10, PSME4, TOMM20, CASK, POR, SELENOK, DUSP3, TAGLN2, PEX11B, UBE4A, PSMC2, VDAC3, STT3A, EMC10, HNRNPM, AUP1, NGLY1

Column: NIHMS333655-supplement-19.xls-Table_S3-TX100_HCIP-MASCOT-Unnamed_9
Genes (102): EMC4, SLC25A10, PSMA5, RPL18, ATP5F1B, DERL2, CPVL, RPN1, UBAC2, EMD, COX4I1, EMC8, RPL26, FAF2, HSP90B1, AMFR, ERLIN1, SEL1L, SERPINH1, GCN1, PFKP, CAND1, ERLEC1, TUBA1B, UBE2G2, RAB9A, VCP, AUP1, PSMB3, ACTA1, UQCRC2, PSMA2, EMC10, ENO1, TUBA8, ARF3, TOMM40, PSMA3, PSMB6, UBXN4, MTCH1, PSMA4, ESYT1, EMC9, UBE4A, RAB35, RPA2, PFKL, ERLIN2, EDEM1, TXNDC16, TBC1D17, MCM2, LIN7C, PSMA6, EMC1, EMC7, EMC6, NPEPPS, PSMB4, RPA3, CKAP5, VDAC2, FAM186B, PSME4, CANX, TBC1D15, FAM8A1, SAE1, IPO9, RPL27A, PSMB1, RAD23B, DERL1, ACTG1, DNAJA1, MMGT1, KRT8, KRT6A, CASK, GGH, LONP2, PSMA1, SELENOS, RTN4, KRT18, CIB2, FLNA, TUBA1A, NIPSNAP1, PSMA7, SYVN1, OS9, PRKDC, PSMB2, UBQLN2, FOXRED2, EMC2, SURF4, EMC3, ACTG2, MT-CO2

Column: NIHMS333655-supplement-19.xls-Table_S5-Reported_Interactions-Unnamed_1
Genes (35): SELENOS, EDEM2, TRIM13, RAD23A, SVIP, SEL1L, VCP, HMGCR, ERLIN1, DERL1, EMC8, AMFR, OS9, HYOU1, UBE4B, NPLOC4, UGGT2, UBE2J1, ERLIN2, UBXN4, INSIG1, RAD23B, HSP90B1, EMC2, FOXRED2, FAF2, EDEM1, RNF5, HERPUD1, UFD1, UBE2G2, SYVN1, ERLEC1, NSFL1C, HSPA5

Column: NIHMS333655-supplement-19.xls-Table_S5-Reported_Interactions-Unnamed_3
Genes (33): DERL2, HYOU1, VCP, UBE2J1, AMFR, AUP1, SYVN1, UFD1, ATXN3, SIL1, UBE4B, STUB1, DERL1, UBE4A, PRKN, EDEM1, SEL1L, UBE2G1, NPLOC4, NGLY1, HSP90B1, DNAJC10, UBE2J2, INSIG1, UBXN4, HSPA5, EMC7, DERL3, SELENOS, ERLIN2, SVIP, HERPUD1, FAF2

Column: NIHMS333655-supplement-19.xls-Table_S5-Reported_Interactions-Unnamed_16
Genes (15): INSIG1, BCAP31, VCPIP1, JKAMP, EMC9, HSP90B1, TRIM13, RNF5, VCP, ATXN3, ERLIN1, RNF103, YOD1, CANX, SVIP

Column: NIHMS333655-supplement-19.xls-Table_S6-Proteasome_subunits-Unnamed_2
Genes (32): PSMD2, PSMA2, PSMD7, PSMA1, PSMA4, PSMA5, PSMD12, PSMA3, PSMC3, PSMD11, PSMD4, PSMD14, PSMB1, PSMD3, PSMA7, PSMB6, PSMC6, PSMB7, PSMC4, PSMD8, PSMC2, PSMB2, PSMB3, PSMB4, PSMD1, PSMD6, PSMC5, PSMD13, PSMB5, PSMA6, PSMC1, PSME4

Column: NIHMS333655-supplement-19.xls-Table_S7-Reporter_shRNA_raw-Unnamed_0
Genes (40): MARCHF6, EMC1, TRIM13, EMC2, EMC8, UBAC2, SEL1L, JKAMP, SIL1, LONP2, EDEM1, SELENOS, FAF2, EMC4, UBE4B, VCPIP1, AUP1, UBE4A, EMC3, MMGT1, SVIP, PSMC5, FOXRED2, OS9, COLGALT1, TMUB1, FAM8A1, ERLIN2, UBXN4, VCP, PSMD2, CPVL, SEL1L2, ERLIN1, HACE1, AHSA1, ERLEC1, RNF5, HSP90B1, DNAJC10

Column: NIHMS333655-supplement-19.xls-Table_S7-Reporter_shRNA_raw-Unnamed_1
Genes (59): DNAJC10, ERLIN2, PRKN, ESYT1, VCP, TRIM13, OS9, NGLY1, MAN1B1, HACE1, HSP90B1, ERLEC1, VCPIP1, AHSA1, EMC7, EDEM1, COLGALT1, ERLIN1, DERL3, EMC1, EMC4, CPVL, NSFL1C, MMGT1, UBE4A, AUP1, DERL2, UGGT2, DERL1, EDEM3, RAD23B, MARCHF6, HERPUD1, LONP2, AMFR, UBE2G2, SEL1L, UBAC2, FOXRED2, RNF5, UFD1, PSMD2, SEL1L2, FAF2, UBE2J1, SYVN1, JKAMP, TMUB1, PSMC5, EMC3, UBE4B, TXNDC16, UBXN4, EMC2, FAM8A1, SELENOS, SVIP, EMC8, SIL1

Column: NIHMS333655-supplement-19.xls-Table_S8-ERAD_component_HCIP-Unnamed_0
Genes (55): BCAP31, UBAC2, FAF2, USP13, HERPUD1, LONP2, EDEM1, DNAJC10, EMC8, ERLIN1, UBE2G2, EMC7, ERLEC1, OTUB1, EMC10, JKAMP, EMC9, HM13, AUP1, MARCHF6, EDEM3, RNF5, EDEM2, UBE4B, TMUB1, SVIP, UBXN4, UBE4A, NGLY1, EMC6, HSP90B1, FOXRED2, TRIM13, MMGT1, EMC1, RNF138, VCP, EMC2, HMOX1, OS9, EMC3, UBE2J1, SELENOS, ERLIN2, SEL1L, STUB1, VCPIP1, CPVL, SIL1, SEL1L2, ATXN3, INSIG1, FAM8A1, HACE1, EMC4

Column: NIHMS333655-supplement-19.xls-Table_S8-ERAD_component_HCIP-Unnamed_2
Genes (70): VCP, UBE2G2, EMC8, HM13, AUP1, SELENOS, TMUB1, OS9, HERPUD1, EMC3, DNAJC10, UBAC2, EDEM2, DERL3, RNF138, RAD23B, NPLOC4, UBE2J1, SEL1L, SYVN1, LONP2, UBXN4, EMC1, EDEM1, VCPIP1, TRIM13, SVIP, ERLIN2, PRKN, AMFR, ERLIN1, NGLY1, RNF5, EMC6, HSPA5, EMC4, HACE1, FBXO6, USP13, ATXN3, EMC2, BCAP31, RAD23A, UGGT2, FBXO2, OTUB1, TXNDC16, STUB1, EMC10, SEL1L2, AHSA1, MAN1B1, UFD1, DERL1, CPVL, HMOX1, MMGT1, DERL2, ESYT1, EMC9, SIL1, FAM8A1, UBE4A, FAF2, HSP90B1, MARCHF6, UBE4B, NSFL1C, EDEM3, FOXRED2

Column: NIHMS333655-supplement-19.xls-Table_S8-ERAD_component_HCIP-Unnamed_3
Genes (7): UBXN4, FAF2, RNF139, SELENOS, HM13, JKAMP, EMC10

Column: NIHMS333655-supplement-19.xls-Table_S9-qRT-PCR_primers-Unnamed_0
Genes (49): EDEM2, MAN1B1, UBXN4, FAM8A1, EMC2, STUB1, SIL1, RNF5, CPVL, MARCHF6, EDEM1, HSP90B1, SEL1L, LONP2, VCPIP1, VCP, ERLIN2, JKAMP, ERLIN1, ATXN3, EMC4, OTUB1, UBAC2, FOXRED2, AHSA1, SELENOS, PSMD2, SVIP, EDEM3, HYOU1, GAPDH, EMC6, SEL1L2, UBE4A, TRIM13, OS9, COLGALT1, ERLEC1, CANX, MMGT1, UBE4B, EMC3, TMUB1, BCAP31, AUP1, TMEM33, HACE1, FAF2, EMC8

Column: NIHMS333655-supplement-19.xls-Table_S9-qRT-PCR_primers-Unnamed_1
Genes (71): UFD1, UBAC2, SYVN1, TXNDC16, EMC8, AUP1, ERLEC1, GAPDH, CANX, EMC2, UGGT2, EMC6, HYOU1, EMC4, TRIM13, PSMD2, UBE4B, EDEM2, DERL1, SELENOS, SEL1L2, EMC3, MAN1B1, UBE4A, NSFL1C, DERL2, UBE2G2, ATXN3, FOXRED2, PRKN, RNF5, TMUB1, BCAP31, STUB1, UBE2J1, SIL1, HERPUD1, EDEM1, NPLOC4, SVIP, AMFR, RAD23A, UGGT1, HACE1, SEL1L, DERL3, FAM8A1, ACTB, ERLIN2, OS9, VCP, CCDC47, RAD23B, UBXN4, VCPIP1, MMGT1, TMEM33, NGLY1, FAF2, COLGALT1, DNAJC10, HSPA5, FBXO6, EMC1, EDEM3, ERLIN1, ESYT1, LONP2, OTUB1, CPVL, MARCHF6

Column: NIHMS333655-supplement-19.xls-Table_S10-ERAD_cDNA_sources-Unnamed_0
Genes (21): AUP1, EMC1, UBXN4, SELENOS, EMC7, EMC2, ERLIN2, FAF2, MARCHF6, EDEM1, EMC4, EMC6, SEL1L, EMC3, UBAC2, MMGT1, FAM8A1, OS9, EMC8, ERLEC1, FOXRED2
